Paper: PMC9319344
Gene lists read by software from the paper's tables and supplementary files (Rummagene). Names were converted to human gene symbols, whatever the organism studied; row order is not kept.

Column: cancers-14-03358.nxml--Unnamed_0
Caption: with RFS, CSS, and OS time simultaneously, with SPP1 showing a strong statistical significance (**Table 6**)  Univariate Cox regression analysis of the survival-associated hub genes in MIBC patients receiving neoadjuvant cisplatin-based chemotherapy (HR: hazard ratio, CI: confidence interval, * p-value < 0.05, ** p-value < 0.01, *** p-value < 0.001, **** p-value < 0.0001)RFS-Related GeneANXA5CD44NCAM1IGF1SPP1CDCA8KIF14CSS-Related GeneOS-Related GeneACTG2
Genes (8): ACTG2, ANXA5, CD44, CDCA8, IGF1, KIF14, NCAM1, SPP1
